Paper: PMC5843901
Source: Rummagene, which extracts columns of genes from supplementary tables. Genes are given as human symbols even where the study used another organism, and not in the table's order.

Column: leu2017251x2.xlsx-Table_S2-Table_S2_Genes_sequenced_using_target_NGS_and_mean_coverage_by_gene_and_amplicon
Caption: Click here for additional data file
Genes (105): ETS1 BRCA2 TNIP2 PMS1 PIK3R1 SOCS1 KRAS PDGFRA H3C4 PIK3CA TBL1XR1 CD70 H2BC5 IDH1 MAP4K1 KMT2C RELN MTOR MED12L TAF1 PIM1 FBXW7 EP300 STAT3 HDAC7 BLM B2M SEMA5A TCF3 APC EZH2 STAT6 CD58 KIT TNFRSF14 MKI67 PRKCB CCND3 CD36 PRDM1 SYK MAP3K7 H1-4 BCL2 ABCA7 NOTCH2 MYOM2 CD79B MEF2B TNFRSF11A MYC NOTCH1 BRAF BBX BCR KDM2B CARD11 CCNH SETD2 ETV6 NSD2 BTG2 H2BC17 BTK BCL7A CDC50A ID3 CIITA PIK3CD TRAF2 FOXO1 CREBBP BCL6 H1-2 BTG1 MEF2C KLHL6 SPTBN5 TET2 ACTB TNFAIP3 H3C2 H1-3 ARID1A FGFR1 TNIP1 IRF4 GNA13 TNF SGK1 PRKDC KMT2D RAPGEF1 KDM4C ZFHX3 TRAF5 CD79A TP53 MALT1 IRF8 MPL BCL10 TRAF3 MYD88 POU2F2

Column: leu2017251x2.xlsx-Table_S3-Unnamed_5
Caption: Click here for additional data file
Genes (98): TNFAIP3 FOXO1 CD79B NSD2 CARD11 MPL KIT PRKCB SEMA5A PIM1 SETD2 BCL7A PDGFRA BTK IRF8 H1-2 KRAS TNFRSF14 ETV6 TAF1 KMT2C H3C4 BORCS8-MEF2B SPTBN5 EZH2 NOTCH1 STAT3 GNA13 BCL6 H2BC5 PRDM1 CREBBP BTG2 H2BC17 ACTB SYK TNIP2 PIK3R1 STAT6 CDC50A ID3 CD58 PRKDC TRAF3 MYOM2 SOCS1 B2M BRAF CD79A CDKN2A ZFHX3 FBXW7 PIK3CA MALT1 TNIP1 MED12L MYC TNFRSF11A TBL1XR1 EP300 NOTCH2 APC SGK1 CD36 CCND3 BRCA2 PMS1 RELN CCNH MTOR BTG1 KDM2B HDAC7 TP53 FGFR1 BBX MKI67 TRAF5 PIK3CD CD70 TET2 H1-4 TCF3 ARID1A MYD88 BCR BCL10 H1-3 IRF4 CIITA KLHL6 POU2F2 KMT2D BLM ETS1 BCL2 TNF ABCA7

Column: leu2017251x2.xlsx-Table_S4-Unnamed_5
Caption: Click here for additional data file
Genes (89): TP53 MYD88 ZFHX3 ETV6 SPTBN5 FOXO1 KLHL6 H1-3 TNFRSF14 TNIP2 CD79B BRAF BCL2 SEMA5A TBL1XR1 MYC H1-2 IRF4 TCF3 BCL6 ACTB SGK1 TRAF3 H1-4 CD36 BTG2 H3C4 GNA13 MYOM2 BCR PRDM1 KRAS CD79A CDKN2A CCND3 MTOR EZH2 ABCA7 APC TAF1 CREBBP SOCS1 KMT2C HDAC7 TNF TNIP1 IRF8 TNFAIP3 STAT6 BTG1 KDM2B NOTCH1 CARD11 PRKDC BORCS8-MEF2B PMS1 ETS1 BCL7A NOTCH2 SYK B2M BCL10 ID3 MED12L FBXW7 EP300 TET2 ARID1A MKI67 CD70 MALT1 BRCA2 PIK3CD CD58 PIK3CA STAT3 POU2F2 PDGFRA CDC50A PIM1 PRKCB CIITA H2BC5 KIT PIK3R1 KMT2D RELN H2BC17 BTK

Column: leu2017251x2.xlsx-Table_S5-Table_S5_Distribution_of_frequent_mutations_in_COO_subgroups
Caption: Click here for additional data file
Genes (31): TP53 TNFAIP3 GNA13 SOCS1 CCND3 ARID1A EZH2 BTG2 FOXO1 TET2 KMT2D MYD88 CREBBP BCL10 PRDM1 PIM1 TNFRSF14 IRF8 CARD11 NOTCH2 B2M POU2F2 CD58 SGK1 BTG1 H1-4 ACTB STAT3 MEF2B CDC50A CD79B

Column: leu2017251x2.xlsx-Table_S6-Unnamed_1
Caption: Click here for additional data file
Genes (43): ARID1A CARD11 EZH2 STAT6 KMT2C BRAF CREBBP CD79B KMT2D SGK1 GNA13 NOTCH2 STAT3 PIK3R1 PRKCB MAP3K7 CD58 CIITA PIK3CD MAP4K1 TCF3 FBXW7 ETS1 IRF8 PRDM1 SOCS1 KRAS B2M MALT1 IRF4 TAF1 EP300 CD79A BCL6 MYD88 MEF2B TET2 BTK MTOR ID3 PIK3CA NOTCH1 BCL10

Column: leu2017251x2.xlsx-Table_S8-Unnamed_9
Caption: Click here for additional data file
Genes (6): TOX TP53 BCL2 TNFRSF14 CDKN2A PIK3CB

Column: leu2017251x2.xlsx-Table_S11-Table_S11_Frequency_of_mutations_of_selected_genes_in_the_initial_and_validation_cohorts
Caption: Click here for additional data file
Genes (12): PIM1 CCND3 SGK1 STAT3 FBXW7 NOTCH2 NOTCH1 SOCS1 CDC50A STAT6 MYD88 FOXO1

Column: leu2017251x2.xlsx-TABLE_S13-Unnamed_3
Caption: Click here for additional data file
Genes (20): BRCA2 CD79B CDKN2A ARID1A NOTCH2 TP53 PIK3CA CDK6 NOTCH1 APC PTEN BCL2 KIT MYD88 PIK3R1 KRAS MTOR EZH2 BRAF MYC

Column: leu2017251x2.xlsx-Table_S14-Table_S14_Primers_used_for_Sanger_sequencing_Acces_Array_Fluidigm_and_NexteraXT_approaches
Caption: Click here for additional data file
Genes (10): STAT6 MYD88 CCND3 STAT3 TP53 PIM1 FBXW7 SGK1 NOTCH2 CDC50A

Column: leu2017251x2.xlsx-Table_S14-Unnamed_16
Caption: Click here for additional data file
Genes (57): H3C4 MTOR IRF8 SETD2 PIM1 B2M NOTCH2 EP300 MKI67 ETV6 APC H1-4 TNFAIP3 EZH2 CD58 TNF SPTBN5 CREBBP H1-3 CD70 STAT3 KDM2B MALT1 CDC50A ARID1A TET2 NOTCH1 TAF1 CCND3 MYC MYD88 ZFHX3 BCL10 STAT6 CD36 BTG2 PRKDC KMT2D KLHL6 BLM MED12L ACTB MEF2B BCL6 BCL2 CD79A GNA13 CIITA TNFRSF14 TRAF5 ABCA7 BRCA2 CD79B BTK PIK3CA CARD11 SGK1
